Paper: PMC12537406
Gene lists read by software from the paper's tables and supplementary files (Rummagene). Names were converted to human gene symbols, whatever the organism studied; row order is not kept.

Column: DataSheet1.csv--Unnamed_0
Genes (203): ADH1C ADIRF AGR2 AGR3 AKAP12 ALDH2 ALDOA ANXA1 ANXA4 ARL4A ATF3 ATP1A1 ATP1B1 ATP5F1A ATP5F1B ATP5F1C ATP5F1D ATP5F1E ATP5IF1 ATP5MC1 ATP5MC2 ATP5MC3 ATP5ME ATP5MF ATP5MG ATP5MJ ATP5MK ATP5PB ATP5PD ATP5PF ATP5PO B2M B3GNT7 BBLN BEX3 C19orf33 C6orf15 CA9 CALB1 CAMK2N1 CAV1 CAV2 CAVIN3 CCL20 CCL4 CD24 CD74 CDA CDC42EP5 CDH17 CDKN2A CDX1 CEACAM5 CENPX CKB CLDN4 CMPK1 COPS9 CST6 CSTB CTSC CXADR CXCL1 CXCL2 CXCL3 CXCL8 DDIT4 DMAC1 DMKN DNAJB1 DUSP1 ELOB ELOC EMP1 EMP3 EREG FABP1 FAM3D FCGBP FOSB FTH1 FXYD3 GADD45B GMDS GOLIM4 GPX1 H3-3A HES6 HSPA1B HSPA6 HSPB1 IDH2 IER3 IFITM3 IGFBP2 IGFBP6 IRF1 ISG15 ITM2C JPT1 JUNB JUND KIF5B KLF6 KLK6 KRT17 KRT6A KRT6B KRT7 LEFTY1 LGALS1 LGALS2 LGALS4 LIMA1 LY6E MARCKSL1 MCRIP2 METTL26 MIA MLEC MMP24OS MPC2 MT-ATP6 MT-ND3 MT2A MUC12 MUC2 NBEAL1 NBL1 NDUFAF8 NFKBIA NOP53 NUPR1 OLFM4 PHLDA1 PHLDA2 PIGR PLA2G2A PLAAT4 PLAU PLAUR PMAIP1 PPP1R15A PPP1R1B PRAC1 PRDX5 PTMS RAB5IF RACK1 REG4 REX1BD RHOB RPL22L1 RPS17 RPS4Y1 RTRAF S100A11 S100A2 S100A4 SAA1 SAT1 SELENBP1 SELENOF SELENOH SELENOK SELENOP SELENOS SELENOW SEM1 SEPHS2 SERPINB6 SFTA2 SLC12A2 SLC20A1 SMIM26 SOCS3 SOX4 SPINK1 SPINK4 SRGN STMP1 TFF1 TFF3 TGM2 TM4SF1 TMEM59 TMSB4X TNFAIP3 TNNT1 TPD52 TPM1 TPM2 TRIR TSC22D3 TSPAN8 TYMP UBC UBE2C UBE2S VIM ZFAND2A ZFP36 ZG16

Column: DataSheet2.csv--node1; DataSheet2.csv--node2; DataSheet3.csv--Unnamed_1
Genes (174): ADH1C AGR2 AGR3 AKAP12 ALDH2 ALDOA ANXA1 ANXA4 ARL4A ATF3 ATP1A1 ATP1B1 ATP5F1A ATP5F1B ATP5F1C ATP5F1D ATP5F1E ATP5IF1 ATP5MC1 ATP5MC2 ATP5MC3 ATP5ME ATP5MF ATP5MG ATP5MJ ATP5MK ATP5PB ATP5PD ATP5PF ATP5PO B2M B3GNT7 CA9 CALB1 CAV1 CAV2 CAVIN3 CCL20 CCL4 CD24 CD74 CDA CDH17 CDKN2A CDX1 CEACAM5 CENPX CKB CLDN4 CMPK1 COPS9 CST6 CSTB CTSC CXADR CXCL1 CXCL2 CXCL3 CXCL8 DDIT4 DNAJB1 DUSP1 ELOB ELOC EMP1 EMP3 EREG FABP1 FCGBP FOSB FTH1 FXYD3 GADD45B GMDS H3-3B HSPA1B HSPA6 HSPB1 IDH2 IER3 IFITM3 IGFBP2 IGFBP6 IRF1 ISG15 JPT1 JUNB JUND KIF5B KLF6 KLK6 KRT17 KRT6A KRT6B KRT7 LGALS1 LGALS2 LGALS4 LIMA1 LY6E MARCKSL1 MCRIP2 MPC2 MT-ATP6 MT-ND3 MT2A MUC12 MUC2 NDUFAF8 NFKBIA NOP53 NUPR1 OLFM4 PHLDA1 PIGR PLA2G2A PLAAT4 PLAU PLAUR PMAIP1 PPP1R15A PPP1R1B PRDX5 PTMS RACK1 REG4 REX1BD RHOB RPL22L1 RPS17 RPS4Y1 S100A11 S100A2 S100A4 SAA1 SAT1 SELENBP1 SELENOF SELENOH SELENOK SELENOP SELENOS SELENOW SEM1 SEPHS2 SERPINB6 SLC12A2 SOCS3 SOX4 SPINK1 SPINK4 SRGN TFF1 TFF3 TGM2 TM4SF1 TMEM59 TMSB4X TNFAIP3 TNNT1 TPD52 TPM1 TPM2 TRIR TSC22D3 TSPAN8 TYMP UBC UBE2C UBE2S VIM ZFAND2A ZFP36 ZG16
